Source: Rummagene, which extracts columns of genes from supplementary tables. Genes are given as human symbols even where the study used another organism, and not in the table's order.

Genes (53): AARS1 ALDH6A1 ANKLE2 ASNS ASPM BLM BPTF BRCA2 CDK5RAP2 CEP135 CEP152 CIT CPAP CRIPT CTSD CTU2 DDX11 DNA2 DONSON EP300 ERCC4 FOXG1 FRMD4A IGF1 INO80 KATNB1 MAP1B MCPH1 MFSD2A NDE1 NSUN2 OCLN PCNT PHC1 PHGDH PNKP PPFIBP1 PQBP1 PSAT1 RARS1 RTTN SBF1 SLC25A19 SPDL1 STIL THG1L TSEN15 TUBA1A VRK1 WDR4 WDR62 XRCC4 YARS1
Column: NIHMS1061370-supplement-1061370_Sup_MOESM2.xlsx-Sheet1-Unnamed_5; NIHMS1061370-supplement-1061370_Sup_MOESM3.xlsx-sheet1-Unnamed_2
Caption: variant in ASPM, and these accounted for 25/104 (24%) of our cohort (Fig. 1, **Table S1**)

Paper: PMC6986385
